Source: Rummagene, which extracts columns of genes from supplementary tables. Genes are given as human symbols even where the study used another organism, and not in the table's order.

Genes (5): CD8A, SELL, PTPRC, PRB3, CD4
Column: 1746-6148-6-39.nxml--Specificity
Caption: Nümbreacht, Germany and tubes were centrifuged at 250 × g for 5 mins at **4**  Antibodies used in the immunostaining of leukocyte surface markers in beef calvesCD4CD8WC1MHC class IICD62LG1CD45

Paper: PMC2917424
